Paper: PMC6670012
Source: Rummagene, which extracts columns of genes from supplementary tables. Genes are given as human symbols even where the study used another organism, and not in the table's order.

Column: MOL2-13-1795-s001.xlsx-Suppl_Table_1-Unnamed_1
Caption: TaqMan Gene Expression Assays (Applied Biosystems, Carlsbad, CA, USA) can be found in Table **S1**  Table S1. Details Taqman gene expression assays. Table S2. Limit of detection and limit of quantification for the AR‐V assays. Experiments were performed as described before for AR‐V7 (Sieuwerts et al., 2018). In brief, the limit of detection (LOD), defined as the lowest input of RNA isolated from VCaP cells that could be reliably identified as being qualitatively present in the sample, was calculated to be the RNA equivalent of 0.03 (for AR‐WT) to 0.5 (for AR‐V3) VCaP cells in the final RT–qPCR. The limit of quantification (LOQ), defined as the lowest input of RNA isolated from VCaP cells that could be reproducibly quantified, was set at a CV of less than 25% and calculated to be equal to the RNA equivalent of 0.02 (for AR‐V1) to 12 (for AR‐V9) VCaP cells in the final RT–qPCR. Table S3. Intralaboratory validation for the AR‐V assays on paired clinical samples. Experiments were performed as described before for AR‐V7 (Sieuwerts et al., 2018). Table S4. Interlaboratory validation for the AR‐V assays. Experiments were performed as described before for AR‐V7 (Sieuwerts et al., 2018). Table S5. Patient characteristics of all 124 patients participating to the CTC study as shown in Fig. 1. Table S6. Extension of Table 1, now also including comparisons between the patient groups with CTCs negative or positive for the other AR‐Vs besides AR‐V7  Click here for additional data file
Genes (6): AR EPCAM GUSB HMBS HPRT1 KRT19
